Paper: PMC9129025
Gene lists read by software from the paper's tables and supplementary files (Rummagene). Names were converted to human gene symbols, whatever the organism studied; row order is not kept.

Column: pntd.0010411.s002.docx-0-Marker
Caption: and LPLs with an established fluorochrome-conjugated antibody panel designed for MAIT cell isolation. Antibodies (**S2 Table**)  Detailed information for fluorochrome markers used.(DOCX)  Click here for additional data file
Genes (5): CD69, CD8A, KLRB1, CD4, CD38
